Gene lists read by software from the paper's tables and supplementary files (Rummagene). Names were converted to human gene symbols, whatever the organism studied; row order is not kept.

Genes (141): ACKR3 ARSL ATP1A3 BLK CALCRL CCR5 CD160 CDKN2D CENPI CHRM1 CNTN6 COL1A2 CXCR1 DCC DDOST DLG3 DUSP3 EPB41L1 FAH FBP2 FHL2 FMO1 GABRR1 GALNT10 GJC1 GNA13 GNB3 GNG10 GPCPD1 H2BC13 H2BC26 H3C14 H3C15 H4C12 H4C15 HEXB HLA-DRB5 HTR6 IFNA5 IFNA6 IGF2BP2 IL17RD ITGB1 ITSN1 KCNC2 KCNJ4 KIF2A LMNA LMNB1 LSM6 MAD2L1 MAP2K2 MAPK3 MED7 MIB2 MIS12 MMP17 MT-ND2 NDUFB4 NDUFV1 NFKB2 NOD1 NPPA NRG2 NUDT21 NUP93 ORC6 PAK2 PAOX PARD6A PIK3CB PLA2G5 PLCB1 POLD3 POLR2B PPP2R1B PPP2R5B PPP2R5E PRKAA2 PRKCB PRLR PRPF6 PSMA2 PSMA7 PSMB2 PSMC5 PSMD1 PSMD14 PSMD3 PSMD4 PSME1 PSME2 PSMF1 RAET1E RAMP3 RANBP1 RAP1B RB1 RELA RFC5 RFT1 RHOA ROCK1 RPL11 RPL13 RPL23A RPL26 RPL34 RPS27A RPS4X RPS6KA1 RPS6KA3 RPS6KA5 S100B SCG3 SDCCAG8 SEMA6D SERP1 SKP1 SLC17A5 SLC25A11 SLC44A1 SLC5A5 SMARCA5 SMARCD3 SNRPB SOCS1 STK11 STS SYCP2 TAB1 TBL1X TRAF3 TUBGCP6 TYMP UBA52 UBE2E1 UBE2L6 UGT2A1 XAF1 YWHAB
Column: pone.0123047.s007.xlsx-Table_S6_C2_CPREACTOME_trt_5_--Unnamed_73

Genes (138): ARSF ATP1A4 BLMH CALM1 CASR CCR6 CD19 CDT1 CENPU CHRM2 CNTNAP1 CPAP CREBBP CXCR2 DCX DHPS DNAJC5 DRD2 DUSP4 FMO2 FMOD FSHB G0S2 GABBR1 GABRR2 GALNT11 GAN GJC2 GNA14 GNB4 GNG11 GPD1 H2BC14 H2BC26 H3-4 H3C13 H3C14 H4C13 HLA-F HMMR HTR7 IFNA6 IFNA7 IGF2BP3 ITGB4 ITPR2 KALRN KCNG2 KCNJ5 KIF2B LMNB1 MAGOH MAP2K5 MAPK1 MAPKAP1 MAPRE1 MED8 MMP2 MOV10 MT-ND3 NDUFB5 NDUFV2 NFKBIA NOD2 NR0B1 NRG4 NUP107 NUP58 PARD6B PCNA PIK3R1 PLA2G6 PLCB2 POLD4 POLR2C POM121 POMC PPIL2 PPP2R5C PPP2R5D PRKAB1 PRPF8 PSEN1 PSMA1 PSMA3 PSMB1 PSMB3 PSMC6 PSMD10 PSMD2 PSMD4 PSMD5 PSME2 PSME4 PTTG1 RAD21 RANBP2 RAPGEF3 RIGI RIPK1 RIPK2 RPA1 RPL12 RPL13A RPL26L1 RPL34 RPN1 RPS27A RPS4Y1 RPS6KA2 RPS6KA4 S100A12 SAA1 SCT SELL SELP SEMA7A SHC1 SLC17A6 SLC25A12 SLC44A2 SLC5A8 SNRPD3 SOCS6 SREBF1 SSNA1 STRADA SUMF1 SYCP3 TAB2 TBL1XR1 TRAF6 TYMS UBA52 UBE2N UGT2B10 WEE1 YWHAE
Column: pone.0123047.s007.xlsx-Table_S6_C2_CPREACTOME_trt_5_--Unnamed_74

Genes (131): ARSG ATP1B1 BLNK CALM2 CCK CCR7 CD200R1 CENPA CENPK CHRM3 COL1A1 CRK CXCR3 DEFA1 DLG1 DNAJC19 DRD3 DUSP6 EPB41L1 FMO3 FTCD G6PC1 GABBR2 GALNT12 GJD2 GK GNA15 GNAI1 GNB5 GNG12 GPD1L H2AC18 H2BC15 H3C13 H4C14 H4C16 HECTD3 HLA-G HPSE IAPP IFNA7 IFNA8 IGFALS ITPR3 JUP KCNJ11 KCNJ6 KIF2C MAP2K1 MAPK1 MAPK11 MAPK3 MCM10 MDM2 MED9 MMP24 MT-ND4 MYC NDC80 NDUFB6 NDUFV3 NFKBIB NR0B2 NRAS NUP133 NUP42 PARD6G PDE1A PIK3R2 PKMYT1 PLBD1 PLCB3 POLE POLR2D PPIA PPP2R5D PPP3CA PRKAB2 PROC PSEN2 PSMA2 PSMA4 PSMB10 PSMB4 PSMD1 PSMD11 PSMD3 PSMD5 PSMD6 PSME4 PSMF1 PTBP1 PTGIS RANBP2 RANGAP1 RAPGEF4 RIPK2 ROCK2 RPA2 RPL14 RPN2 RPS27A RPS28 RPS5 RPS6KA3 RPS6KA5 S100B SCTR SERPINA1 SLC17A7 SLC25A13 SLC44A3 SLC6A12 SNRPE SOS1 SRPRA STRADB SUMF2 SYNE1 TAB1 TAB3 TBL1X TLE1 TLN1 TRIM25 TUBA1A TYROBP UCK1 UGT2B11 USP18 YWHAG
Column: pone.0123047.s007.xlsx-Table_S6_C2_CPREACTOME_trt_5_--Unnamed_75

Genes (131): ARSH ATP1B2 BTK CALM3 CCKAR CCR8 CD207 CENPC CENPL CHRM5 COL1A2 CSK CXCR4 DEFA1B DLG3 DOHH DUSP7 FPR1 G6PC2 GABBR1 GABRA1 GALNT13 GAMT GCLC GJD4 GLIPR1 GNAI1 GNAI2 GNG10 GNG13 H2AC19 H2BC17 H4C14 H4C15 HADHA HERC2 HPSE2 HSPG2 IFNA8 IFNAR1 IGFBP1 INSL3 KCNJ8 KCNS3 KIF3B KIRREL2 KL LSM1 MAP2K1 MAP2K2 MAPK11 MAPK14 MAPKAP1 MCF2 MCM2 MLST8 MMP25 MT-ND4L NCOA1 NCOR1 NDEL1 NDUFB7 NOD1 NR1D1 NUP153 NXF1 PARVA PDE1B PELI1 PLCG1 PLD1 POLA1 POLE2 POLR2E PPP2R5E PPP3CB PRKACA PRKAG1 PROS1 PSENEN PSMA3 PSMA5 PSMB2 PSMB5 PSMD10 PSMD12 PSMD4 PSMD6 PSMD7 PSMF1 PTGS1 PTTG1 RANGAP1 RASGRP1 RBM5 RCC1 RPA3 RPL13 RPL15 RPL27 RPL35 RPS27A RPS6 RPS6KA5 RPS6KA6 SAA1 SAR1B SDHA SERPINE1 SHH SLC17A8 SLC44A4 SLC6A14 SNRPF SOS1 SRC SRPRB SYNE2 TAB2 TBL1XR1 THEM4 TICAM1 TLE2 TPI1 TREM2 TUBA4A UBA52 UCK2 UGCG UGT2B17 ULBP1
Column: pone.0123047.s007.xlsx-Table_S6_C2_CPREACTOME_trt_5_--Unnamed_76

Genes (131): ARSI ATP1B3 BTLA CAMK4 CCKBR CCR9 CD226 CENPH CENPM CNR1 COL2A1 CXADR CXCR5 DEFA3 DNM1 DOLK ECT2 FPR2 G6PC3 GABBR2 GABRA2 GALNT14 GATM GCLM GNAI2 GNAI3 GNG11 GNG2 GNS GPAM H2AC20 H2BC26 H3C1 H4C15 HADHB HLA-A HRAS HS2ST1 IAPP IFNAR2 IFNB1 IGFBP2 KCNJ9 KIF3C KIRREL3 KLB LEP LHB LSM2 MAP2K2 MAPK1 MAPK12 MAPKAPK2 MCM3 MDM2 MMP3 MT-ND5 MTOR MYO9B NCOA2 NCOR2 NDUFB8 NELFE NOD2 NR1D2 NSL1 NUP155 PABPN1 PARVB PDPK1 PELI2 PLD2 POLA2 POLH POLR2F PPP3R1 PRKACA PRKACB PRKAG2 PRKG1 PSMA4 PSMA6 PSMB3 PSMB6 PSMD11 PSMD13 PSMD5 PSMD7 PSMD8 PTEN PTGS2 PTPN6 RASGRP2 RBM8A RCC2 RPL13A RPL27A RPL35 RPL35A RPS27A RPS7 RTN4 RUVBL1 S100A12 SCN1B SDHB SEC13 SERPINF2 SKP2 SLC18A1 SLC44A5 SLC6A15 SMO SNRPG SOS2 SSR1 STAT1 TAB1 TAB3 TERF1 TGFB1 TICAM2 TLE3 TLR9 TUBB TYROBP UBA7 UGT2B28 ULBP2 UMPS VAPA
Column: pone.0123047.s007.xlsx-Table_S6_C2_CPREACTOME_trt_5_--Unnamed_77

Genes (136): ARSJ ATP2A1 BTRC CASR CCL16 CD247 CENPI CENPN CNR2 COL3A1 CXCR6 DAGLA DEFA4 DNM2 DOLPP1 ELK1 FPR3 G6PD GABRA1 GABRA3 GALNT2 GCDH GGCT GNAI3 GNAL GNG12 GNG3 GPAT2 H2BC21 H2BC26 H3-4 H3C2 HEXA HGS HLA-B HS3ST1 ICAM1 IFNB1 IGFBP3 INS IRF1 KCNK1 KIF4A KRAS LAMA3 LHCGR LSM3 MAGED1 MAPK1 MAPK13 MAPK3 MCM4 MIS18A MLH1 MLST8 MMP7 MT-ND6 NCBP1 NCK1 NCOA3 NCSTN NDUFB9 NET1 NR1H2 NR4A1 NUDC NUP188 PAPOLA PELI1 PELI3 PHLPP1 PLD3 PLEC POLE POLR2A POLR2G PRKACA PRKACB PRKACG PRKAG3 PRKG2 PSIP1 PSMA5 PSMA7 PSMB4 PSMB7 PSMD12 PSMD14 PSMD6 PSMD8 PSMD9 RAF1 RBMX RNGTT RPL14 RPL17 RPL27 RPL28 RPL35A RPL36 RPS27 RPS6KA1 RPS8 RUVBL2 S100B SCN2A SDHC SEC23A SELL SERPING1 SHC1 SLC18A2 SLC47A1 SLC6A18 SMOX SMPD2 SRRM1 STAT3 SULT1A3 TAB2 TBK1 TBXA2R TERF2 TGS1 TLE4 TLR3 TRIB3 TUBB4A UBA52 UBE2D1 UGP2 UGT2B4 ULBP3 UPB1 VAPB VIP
Column: pone.0123047.s007.xlsx-Table_S6_C2_CPREACTOME_trt_5_--Unnamed_78

Genes (131): ACKR3 ARSK ATP2A2 C1QA CCL19 CD274 CENPO COL4A1 CPAP CX3CL1 DAGLB DEFA5 DOCK1 DPAGT1 FGD1 GABBR1 GABRA2 GABRA4 GALE GALNT3 GCLC GGT1 GNAQ GNB1 GNG13 GNG4 GPD1 H3C15 H3C3 H4C16 HEXB HIP1R HLA-C HS3ST2 IFI27 IFNG IGFBP4 IRF2 ITM2B KCNK10 KIF4B LAMB3 LSM4 MAPK14 MAPK3 MAPK8 MAPKAP1 MCM5 MIS18BP1 MLH3 MMP8 MNAT1 MTOR NCBP2 NCK2 NCOA6 NDUFA1 NDUFC1 NEURL1 NGEF NR1H3 NRAS NUF2 NUP205 PCBP1 PELI2 PIK3CA PLD4 POLE2 POLR2B POLR2H PRKACB PRKACG PRKAR1A PRKCI PSMA1 PSMA6 PSMA8 PSMB5 PSMB8 PSMD13 PSMD2 PSMD7 PSMD9 PSME1 PTGIR RAF1 RBX1 RNMT RNPS1 RPL15 RPL24 RPL27A RPL29 RPL36 RPL36A RPS29 RPS6KA2 SAA1 SCN2B SDHD SEC13 SEC24B SEC61A1 SELP SLC1A1 SLC47A2 SLC6A19 SOD1 SORCS3 SOS1 SRSF1 STAT5A SULT1A4 TAB3 TBXAS1 TERF1 TERF2IP TIAM1 TICAM1 TLR4 TNF TSC1 TUBB4B UBA52 UBE2C UBE2D2 UGT2B7 UPP1 VCAM1 VIPR1
Column: pone.0123047.s007.xlsx-Table_S6_C2_CPREACTOME_trt_5_--Unnamed_79

Genes (128): ACKR1 ASAH1 ATP2A3 C1QB CCK CCL20 CD28 CD55 CENPK CENPP CENPU COL4A2 CX3CR1 DEFA6 DGKA DPM1 DPYSL2 FGD2 GABBR2 GABRA3 GABRA5 GALK1 GALNT5 GCLM GGT5 GNB1 GNB2 GNG2 GNG5 GPD1L H3C14 H3C4 HLA-F HS3ST3A1 HSPA2 HSPA8 IFI35 IFNGR1 IGFBP5 INPP4B IRF3 KAT2B KCNK13 KIF5A LAMC2 LSM5 MAPK3 MAPT MC1R MCM6 MDM2 MLST8 MMP9 MND1 NCBP1 NCOR1 NDUFA10 NDUFC2 NOTCH2 NR1I2 NR4A1 NUP107 NUP210 NUP214 OBSCN PAG1 PCBP2 PELI3 PIK3CB PIK3R1 PLD6 POLR2C POLR2I PPP2CA PRKACG PRKAR1A PRKAR1B PSMA2 PSMA7 PSMB1 PSMB6 PSMB9 PSMD14 PSMD3 PSMD8 PSME1 PSME2 PTPN6 PVR RHEB RICTOR RPL26 RPL28 RPL3 RPL36A RPS27A RPS6KA3 RPS9 SCN3B SEC24C SEC61A2 SEH1L SF3A1 SHC1 SIGIRR SLC1A2 SLC5A1 SLC6A20 SOS1 SPARC SPP1 SRSF11 STAT5B SYVN1 TERF2 TEX12 TIAM2 TLR3 TLR7 TRAF6 TSC2 UBE2C UBE2D1 UBE2D3 UPP2 UQCR11 VIPR2 WNT1
Column: pone.0123047.s007.xlsx-Table_S6_C2_CPREACTOME_trt_5_--Unnamed_80

Genes (129): ASAH2 ATP2B2 C1QC CCKAR CCL21 CD34 CENPL CENPQ COL4A3 CXCL1 DEFB1 DGKB DPM2 DPYSL3 EDN1 FGD3 GABRA4 GABRA6 GAL GALNT6 GALT GGT7 GLS GNB2 GNB3 GNG3 GNG7 GPD2 H3C13 H3C6 HLA-G HS3ST3B1 IFI6 IFNGR2 IGF2R IGFBP6 INPP5E IRF7 KCNK16 KIF5B LIMS1 LMNA LRR1 LSM6 MAPK7 MARCKS MC2R MCM7 MKNK1 MRE11 MTOR NCBP2 NDUFA11 NDUFS1 NECTIN1 NFYA NHP2 NOTCH3 NR1I3 NRAS NUP133 NUP214 OCRL P4HB PABPC1 PCF11 PDE1A PIK3C3 PIK3CD PLCG1 PNPLA2 POLR2D POLR2J PPP2CB PRKAR1A PRKAR1B PRKAR2A PSMA3 PSMA8 PSMB10 PSMB7 PSMC1 PSMD2 PSMD4 PSMD9 PSME2 PSME4 RPL17 RPL18 RPL26L1 RPL29 RPL30 RPS27A RPS3 RPS6 RPS6KA5 RPSA SCN4A SEC24D SEC61B SF3A2 SGO1 SIRPA SLC1A3 SLC5A11 SLC6A6 SLC8A1 SOS2 SRC SRGN SRSF2 STK26 TAB1 TATDN2 TEC TERF2IP TINF2 TLR8 TRAF6 TRIO TUBG1 UBA52 UBE2D1 UBE2E1 UBE2K UQCRB WNT1 WNT10B XDH
Column: pone.0123047.s007.xlsx-Table_S6_C2_CPREACTOME_trt_5_--Unnamed_81

Genes (120): ASAH2B ATP2B3 C1S CCKBR CCL25 CD36 CENPM CENPT CGA COL4A4 CXCL10 CXCL8 DEFB103A DGKD DPM3 DPYSL4 EDN2 FGD4 GABRA5 GABRB1 GALNT7 GALR1 GAPDH GLS2 GLYAT GNB3 GNB4 GNG4 GNG8 GRHL1 H3C7 H4C14 HS3ST4 IFIT1 INPP5J IP6K2 ITPK1 KCNK17 KIFAP3 LIMS3 LMNB1 LRRC41 LTF MAGOH MAPKAP1 MC3R MCM8 MLST8 MLX MSH4 NDUFA12 NDUFS2 NECTIN2 NFYB NMT1 NOTCH4 NPM1 NR2C2AP NRAS NUP35 NUP37 OPHN1 PAIP1 PCOLCE PDE1A PDE1B PHF5A PIK3R1 PIK3R4 PNPLA3 POLR2E POLR2K PPP2R1A PRKACA PRKAR1B PRKAR2A PRKAR2B PSMA4 PSMB1 PSMB2 PSMB8 PSMC2 PSMD3 PSMD5 PSME1 PSME4 PSMF1 RPL18A RPL3 RPL31 RPS3A RPS6KB1 S100A12 SCN5A SEC31A SEC61G SEH1L SF3A3 SGO2 SIRPG SLC1A4 SLC5A2 SLC7A1 SLC8A2 SQSTM1 SRSF3 STX4 SYK TAB2 TERT THEM4 TLN1 TLR9 TUBG2 UBA52 UBE2E1 UBE2I UBE2L6 VAV1 WNT10A
Column: pone.0123047.s007.xlsx-Table_S6_C2_CPREACTOME_trt_5_--Unnamed_82

Genes (119): ATP2C1 BAAT C2 CCL11 CCL27 CD3D CENPN CEP135 CHRM1 COL4A5 CXCL11 DEFB103B DGKE DPYSL5 EDEM1 EDN3 FOXO1 GABRA6 GABRB2 GALNT8 GALR2 GAPDHS GLUD1 GNB4 GNB5 GNG5 GNGT1 GSS H3C8 H4C15 HADH HS3ST5 HSPA5 IFIT2 INPP5K INS IRF1 JAK2 KCNK18 KLC1 LRSAM1 LYZ M6PR MAP2K1 MAPK11 MAPKAPK2 MC4R MIS12 MLXIPL MSH5 MTOR NDUFA13 NDUFS3 NECTIN3 NMT2 NPAS2 NR2E1 NUMB NUP37 NUP43 OCLN OIP5 PARN PCOLCE2 PDE1B PDE3B PDPK1 PEDS1-UBE2V1 PIK3R2 PLCG2 PNPLA8 POLR2A POLR2F POLR2L PPP2R1B PRKACB PRKAR2A PRKAR2B PRKCA PSMA5 PSMB10 PSMB3 PSMB9 PSMC3 PSMD4 PSMD6 PSME2 PSMF1 RPL19 RPL30 RPS27A RPS4X RPS6KB2 RPTOR S100B SCN7A SF3B1 SKA1 SLC16A1 SLC1A5 SLC5A3 SLC7A10 SLC8A3 SRSF4 SSRP1 ST6GAL1 STXBP3 TAB3 TAP1 THBS1 TIAM1 TINF2 TPP1 TRIB3 TUBGCP2 UQCRC1 VAV3 WNT10B ZBP1
Column: pone.0123047.s007.xlsx-Table_S6_C2_CPREACTOME_trt_5_--Unnamed_83

Genes (118): ATP2C2 BCO1 C3 CCL16 CCL28 CD3E CENPO CENPU CEP164 CHRM2 COL5A1 CXCL12 DEFB104A DGKG EDEM2 EDNRA EGFR FFAR4 FOXO3 GABRB1 GABRB3 GALNT9 GALR3 GBE1 GLUL GNB5 GNG10 GNG7 GNGT2 GSTA1 H2BC26 H3C10 HADHA HS3ST6 HUWE1 IFIT3 INPPL1 IRF2 JMJD1C KCNK2 KDELR3 KLC2 MAP2K2 MAPK14 MAPK3 MAPKAPK3 MC5R MFGE8 MKRN1 MYO6 NBN NDUFA2 NDUFS4 NECTIN4 NPM1 NR1D1 NR2E3 NR4A1 NUP43 NUP85 PAK2 PATL1 PCNA PDGFA PDPK1 PHLPP1 PIK3R3 PLEKHG2 PLG POFUT1 POLR2B POLR2G POM121 PPP2CA PPP2R2A PRKACG PRKAR2B PRKCA PSMA6 PSMB2 PSMB4 PSMC1 PSMC4 PSMD5 PSMD7 PSME4 PTDSS1 RAP1A RPA1 RPL18 RPL31 RPS4Y1 S100B SAA1 SCN8A SF3B6 SHC1 SKA2 SLC16A3 SLC1A6 SLC5A7 SLC7A11 SRSF5 ST8SIA2 STIM1 SUPT16H TAP2 TF TIAM2 TIRAP TLN1 TRAF6 TSC2 TSPYL2 TUBGCP3 UQCRC2 WNT11 WRAP53
Column: pone.0123047.s007.xlsx-Table_S6_C2_CPREACTOME_trt_5_--Unnamed_84

Genes (120): ATP4A BDH1 C4A CCL17 CCL5 CD3G CENPP CEP192 CHRM3 COL5A2 CXCL13 DEFB104B DGKH EDEM3 EDNRB ENAH FOXO4 GABRB2 GABRG2 GALNT16 GCK GNAI1 GNG10 GNG11 GNG8 GNRH1 GOT1 GSTA2 H3C11 H4C16 HADHB HS6ST1 IFITM1 IRF3 ITGAV KCNK3 KDM1A KDSR KHSRP KLC3 MAGI2 MAPK1 MAPKAPK2 MBD2 MDM2 NAPA NDC80 NDUFA3 NDUFS5 NEDD4 NPPA NPS NR2F1 NRAS NRF1 NUP107 NUP50 ORC1 PAX6 PDGFB PHLPP1 PIK3C3 PIK3CA PKP1 PLOD1 POGLUT1 POLA1 POLR2C POLR2H PPIA PPP2CA PPP2CB PPP2R3B PRDM9 PREX1 PRKACB PRKAR1A PRKCA PRKCD PSMA7 PSMB3 PSMB5 PSMC2 PSMC5 PSMD6 PSMD8 PSMF1 PTDSS2 RAP1B RPA2 RPL18A RPL21 RPL27 RPL32 RPS5 RSU1 SDCBP SF3B2 SH2B1 SHC2 SIGIRR SLC16A8 SLC1A7 SLC6A1 SLC7A2 SRSF6 ST8SIA3 SUPT4H1 TGFB1 TLR1 TNC TNFSF13 TRAF6 TRPC3 TUBGCP5 UBA52 UQCRFS1 VAV1 WFS1 WNT16
Column: pone.0123047.s007.xlsx-Table_S6_C2_CPREACTOME_trt_5_--Unnamed_85

Genes (116): ATP4B BMP1 C4BPA CCL19 CCR1 CD4 CENPQ CEP250 CHRM5 COL6A1 COXFA4 CXCL16 DEFB105A DGKI EEF1A1 ERBB2 F2 FRS2 GABRB3 GABRG3 GALNT15 GCKR GNAI2 GNG11 GNG12 GNGT1 GNRH2 GOT2 GSTA3 H3C12 HDAC3 IFITM2 IRF4 ITGB5 KAT2B KCNK4 KIF11 KIF5B KLC4 LCLAT1 MAPK11 MAPK3 MEF2A MNAT1 NCBP1 NDEL1 NDUFS6 NECAP1 NPEPPS NPSR1 NR2F6 NUP133 NUP54 ODAM ORC2 PCSK1 PDE1A PDGFC PEX11A PIK3CA PIK3R1 PLEC PLOD2 POLA2 POLR2D POLR2I PPP2R1A PRIM1 PRKAR1B PRKCD PRKCE PRR5-ARHGAP8 PSEN1 PSMA8 PSMB4 PSMB6 PSMC3 PSMC6 PSMD7 PSMD9 PTK2B PTTG1 RAD50 RAPGEF3 RPA3 RPL19 RPL27A RPL37 RPS6 SF3B3 SH3GL2 SHC1 SHC3 SLC20A1 SLC3A2 SLC44A1 SLC6A11 SLC7A3 SMC1A SRSF7 ST8SIA6 SUPT5H TAB1 TESK1 TGFB2 TLR2 TNPO1 TRIO TRPC6 TUBGCP6 UBE2N UQCRH VCAM1 WIPI1 WNT2 YES1
Column: pone.0123047.s007.xlsx-Table_S6_C2_CPREACTOME_trt_5_--Unnamed_86

Genes (117): ATP6V0A2 C4BPB CAV1 CCL2 CCR10 CD40 CENPT CEP290 CNR1 COL6A2 CXCL2 DEFB105B DGKK EEF1B2 EVL F2R FURIN GABRG2 GABRR1 GALNT18 GLB1 GNAI3 GNG12 GNG13 GNGT2 GNRHR GPT GSTA4 H4C1 HMGCL HS6ST2 IFITM3 IRF5 KCNK6 KEAP1 KIF15 KLF4 LGMN MAPK12 MAPKAP1 MEF2C MLH1 NCBP2 NDUFA5 NDUFS7 NR3C1 NSL1 NUP153 NUP62 OCRL ORC3 P2RY11 PDE1B PDGFD PFKFB1 PIK3CB PIK3R1 PLCG1 PLIN2 PLOD3 PMAIP1 POLD1 POLR1A POLR2E POLR2J PPP2R1B PPP2R2A PRIM2 PRKAR2A PRKCG PRKN PRL PSEN2 PSMB1 PSMB5 PSMB7 PSMC4 PSMD1 PSMD8 PSME1 PTPN6 RAC1 RAD51 RAPGEF4 RPA4 RPL28 RPL32 RPL34 RPL37 RPL37A RPS27A RPS7 SF3B4 SKP1 SLC20A2 SLC44A2 SLC6A12 SLC7A10 SLC7A5 SMC3 SOS1 SPTA1 SRSF9 STT3A TAB2 TAF1 TGFB3 TLR4 TRPC7 UBA52 UQCRHL VASP VTN WEE1 WNT2B XBP1 YWHAB
Column: pone.0123047.s007.xlsx-Table_S6_C2_CPREACTOME_trt_5_--Unnamed_87

Genes (113): ATP6V0A4 C5 CCL20 CCNC CCR2 CD40LG CEP135 CEP41 CNR2 COL6A3 CXCL3 DEFB106A DGKQ EEF1D EZR F2RL1 GABRG3 GABRR2 GALNTL5 GLCE GNAS GNG13 GNG2 GNRH1 GPR132 GPT2 GRB2 GSTA5 H4C2 HMGCR HS6ST3 IFNA1 IRF6 KCNK7 KIF18A KLHDC3 KLHL13 MAPK13 MDM2 MLH3 MLST8 NDUFA6 NDUFS8 NR3C2 NUDC NUP107 NUP155 NUP85 ORC4 OSBPL1A PDE10A PDGFRA PDPK1 PICALM PIK3R1 PJA1 PKLR PLCG1 POLD2 POLR1B POLR2F POLR2K PPARA PPIB PPP2R5D PPP3R1 PRKACA PRKAR2B PRKCA PSENEN PSIP1 PSMA1 PSMB10 PSMB6 PSMB8 PSMC5 PSMD10 PSMD9 PSME2 PTEN RAC2 RAD51C RAF1 RPL21 RPL29 RPL37A RPL38 RPS27A RPS8 SAA1 SEC11A SF3B5 SLC22A1 SLC44A3 SLC6A14 SLC7A11 SLC7A6 SOS1 SPC24 SPTAN1 SSRP1 STK11 TAB3 TAF10 THBS1 TLR6 TUSC3 UQCRQ VAV1 VWF WNT3 XPO1 YIF1A
Column: pone.0123047.s007.xlsx-Table_S6_C2_CPREACTOME_trt_5_--Unnamed_88

Genes (110): ATP6V0B C6 CCL21 CCR3 CD36 CD74 CEP164 CEP57 COL9A1 CRH CXCL5 DEFB106B DOCK1 F2RL2 FARP2 GABRR1 GAD1 GALNTL6 GNAT1 GNG2 GNG3 GNRH2 GNS GPR17 GRHPR GSK3A GSTM1 H4C3 HMGCS1 HSPG2 IFNA10 IRF7 KCNK9 KIF20A KLHL20 KLK3 LPCAT1 MAPK14 MKNK1 MND1 MTOR NDUFA7 NDUFV1 NR4A1 NUF2 NUP133 NUP188 NUP88 ORC5 PDE11A PDGFRB PEDS1-UBE2V1 PHLPP1 PIK3C2A PIK3R2 PJA2 PLCB1 POLD3 POLR1C POLR2G POLR2L PPARG PRKACA PRKACB PRKCA PRKCD PRSS1 PSMA2 PSMB2 PSMB7 PSMB9 PSMC6 PSMD11 PSME1 PSME4 RAB6A RAB7A RAC3 RAE1 RAF1 RAPGEF1 RBBP8 RELA RPL3 RPL34 RPL38 RPL39 SEC11C SEMG1 SKP1 SLC22A11 SLC44A4 SLC6A15 SLC7A5 SLC7A7 SMC1A SPC25 SPTB STAT5A STRADA SUPT16H TAF11 TBK1 TIMP1 UGGT1 VAV3 WNT3A XRN1 YWHAE ZBTB17
Column: pone.0123047.s007.xlsx-Table_S6_C2_CPREACTOME_trt_5_--Unnamed_89

Genes (112): ATP6V0C BLOC1S6 C7 CCL22 CCR4 CD79A CDIPT CEP192 CEP63 COL9A2 CRHR2 CXCL6 DEFB107A DOCK10 EEF1G F2RL3 FES GABRR2 GAD2 GANAB GNAT2 GNG3 GNG4 GNRHR GOT1 GPR4 GSTM4 GSTZ1 H4C4 HDAC1 HMGCS2 HYAL1 IFNA14 IRF8 KCNMB1 KIF22 KLHL9 LEP LPCAT2 LZTS1 MAPK8 MLST8 MRE11 NDUFA8 NDUFV2 NGF NR4A2 NUP107 NUP153 NUP205 NUP93 ORC6 PDE1A PDPK1 PIK3CA PIK3R4 PLCB2 POLD4 POLR1D POLR2H PPARGC1A PRKACB PRKACG PRKCD PRKCQ PRKDC PRSS2 PSMA1 PSMA3 PSMB3 PSMB8 PSMC1 PSMD1 PSMD12 PSME2 PSMF1 RACGAP1 RAN RAPGEF1 RBPJ RBX1 RIPK1 RPA1 RPL30 RPL35 RPL39 RPL3L RPS9 SKP2 SLC22A12 SLC25A4 SLC44A5 SLC6A18 SLC7A6 SLC7A8 SNCA SNRNP200 SPTBN1 STAG1 STAT5B STRADB SUPT4H1 TAF12 TICAM1 TLN1 TRAF6 UBA52 UGGT2 WNT4 YWHAB YWHAE YWHAG
Column: pone.0123047.s007.xlsx-Table_S6_C2_CPREACTOME_trt_5_--Unnamed_90

Genes (108): ATP6V0D1 C8A CCL25 CCR5 CD79B CDK19 CEP250 CEP70 COL9A3 CX3CL1 CXCL9 DEFB107B DOCK2 EEF2 FGFR1 FPR1 GAD1 GCNT1 GLS GNAZ GNG4 GNG5 GOT2 GPR132 GPR65 GSTM5 H4C5 HAAO HDAC2 HSD17B12 HYAL2 IFNA16 IRF9 KCNMB2 KIF23 LMNA LNPEP LPCAT3 MAPK3 MSH4 MTOR NDUFA9 NDUFV3 NR4A1 NR4A3 NUP133 NUP155 NUP210 NUP58 PAFAH1B1 PALS1 PDE1B PHLPP1 PIK3R1 PLCB3 POLE POLR2H POLR2I PPARGC1B PPM1A PREB PRKACG PRKAR1A PRKCE PSMA1 PSMA2 PSMA4 PSMB4 PSMB9 PSMC2 PSMD10 PSMD13 PSME4 RAD23B RALBP1 RANBP1 RASA1 RB1 RBX1 RELA RILP RIPK2 RPA2 RPL22 RPL31 RPL35A RPL3L RPL4 RPSA SERPINH1 SLC22A15 SLC25A5 SLC6A19 SLC7A7 SLC7A9 SNRNP40 SPTBN2 STAG2 SUPT5H TAB2 TAF13 TGFBI THEM4 TICAM2 TMSB4X UBA52 WNT5A YWHAZ
Column: pone.0123047.s007.xlsx-Table_S6_C2_CPREACTOME_trt_5_--Unnamed_91

Genes (105): ATP6V0D2 C8B CCL27 CCR6 CD80 CDK8 CEP290 CEP72 CREB1 CX3CR1 CXCR1 DEFB108B DOCK3 EIF1AX FPR2 FYN GAD2 GCNT3 GLS2 GNB1 GNG5 GNG7 GPC1 GPR17 GPR68 GSTO1 H4C6 HAL HDAC3 HELZ2 IDS IFNA17 ISG15 KCNMB3 KIF26A LCLAT1 LPCAT4 MBD2 MSH5 MYO18A NCK1 NDUFAB1 NR5A1 NRAS NUP188 NUP214 NUP37 NUP42 PDE2A PIK3CA PLCG1 PLK1 POLE2 POLR2J POLR2K PPP2CA PRKAA1 PRKAR1A PRKAR1B PRKCG PSMA2 PSMA3 PSMA5 PSMB5 PSMC1 PSMC3 PSMD11 PSMD14 PSMF1 PUM1 RAD50 RANBP2 RASGRF1 RFC2 RFNG RICTOR RIPK2 RPA3 RPL35 RPL36 RPL4 RPL41 RPS27A SAR1B SDHA SLC22A16 SLC25A6 SLC6A2 SLC7A8 SLC8A1 SNRNP70 SPTBN4 TAF1 TAF4 TAOK1 THEM4 TIMP1 TIRAP TLR9 TTR TUBA4A UBE2C UBE2N WNT6 ZFP36
Column: pone.0123047.s007.xlsx-Table_S6_C2_CPREACTOME_trt_5_--Unnamed_92

Genes (101): ATP6V0E1 C8G CAVIN1 CCL28 CCR7 CD81 CDS1 CEP41 CEP76 CREBBP CXCL1 CXCR2 DEFB110 DOCK4 EIF2B1 FPR3 GCNT4 GDNF GJA10 GLUL GNB2 GNG7 GNG8 GPC2 GPR4 GPRC6A GSTO2 H4C8 HAO1 HRAS IDUA IFNA2 ISG20 KCNMB4 KIF2A LPCAT1 LPGAT1 MNAT1 NBN NCK2 NDUFB1 NR4A1 NR5A2 NTRK1 NUP205 NUP35 NUP43 NXF1 PDE3A PIK3CB PMF1 POLR2K POT1 PPP2CA PPP2CB PRKAA2 PRKAR1B PRKAR2A PSMA3 PSMA4 PSMA6 PSMB6 PSMC2 PSMC4 PSMD12 PSMD2 PTEN RAB5C RAD51 RANGAP1 RASGRF2 RFC3 RORA RPL23 RPL35A RPL36A RPL41 RPL5 RPS27A RPS6KB2 SDHB SEC13 SHC1 SLC2A1 SLC67A1 SLC6A20 SLC7A9 SLC8A2 SNRPA SPO11 SPTBN5 TAF10 TAF4B TIMP2 TLR1 TRIB3 UBE2D1 VCL WNT7A XPO1 ZFP36L1
Column: pone.0123047.s007.xlsx-Table_S6_C2_CPREACTOME_trt_5_--Unnamed_93

Genes (100): ATP6V1A C9 CCL3 CCR8 CD86 CDS2 CEP57 CETN2 CRMP1 CXCL10 CXCR3 DEFB112 DOCK5 EIF2B2 GAL GFRA1 GJC1 GNAI1 GNB3 GNG8 GNGT1 GPC3 GPR65 GRK5 GSTP1 H4C9 HDC IFNA21 IKBKB JAK1 KCNN1 KERA KIF2B LPCAT4 LPIN1 MTERF1 NDUFB10 NPHS1 NR6A1 NRAS NTRK2 NUP210 NUP37 NUP85 PABPN1 PDE3B PIK3R1 POLA1 POLR2L POT1 PPP2CB PPP2R1A PRIM1 PRKAB1 PRKAR2A PRKAR2B PSMA4 PSMA5 PSMA7 PSMB7 PSMC3 PSMC5 PSMD13 PSMD3 RAD52 RAF1 RASGRP1 RCC1 RFC4 RHOA RPL22 RPL23A RPL32 RPL36 RPL5 RPS27A RPS6KA1 RRN3 RXRA SDHC SEC23A SKP1 SLC22A2 SLC2A2 SLC6A3 SLC8A3 SNRPA1 SOS1 SRC TAF11 TAF5 TEX15 TLL1 TLR2 TSC1 TSC2 UBE2E1 VEGFA WNT7B ZW10
Column: pone.0123047.s007.xlsx-Table_S6_C2_CPREACTOME_trt_5_--Unnamed_94

Genes (96): ATP6V1B1 CALM1 CCL3L1 CCR9 CD8A CEP63 CEPT1 CKAP5 CSNK2A1 CXCL11 CXCR4 DEFB113 DOCK6 EIF2B3 GALR1 GFPT2 GFRA2 GJD2 GNAI2 GNB4 GNGT1 GNGT2 GPC4 GPR68 GRP H4C11 HGD IFNA4 IRAK1 JAK2 KCNN2 KIF2C LPIN1 LPIN2 MBOAT4 NDUFB2 NELFE NFIB NRBF2 NTN1 NUP214 NUP43 ORC1 PAPOLA PDE1A PDE4B PIK3R2 POLA2 POM121 PPP2R1A PPP2R1B PRDM9 PRIM2 PRKAB2 PRKAR2B PRKCA PSMA5 PSMA6 PSMB1 PSMB8 PSMC4 PSMC6 PSMD14 PSMD4 RASGRP3 REV1 RFC5 RHOB RICTOR RPL36A RPL6 RPS6KA2 SDHD SEC24B SEL1L SLC22A3 SLC27A1 SLC6A5 SLC9A1 SNAP25 SNRPB SOCS3 SPN SRC STIP1 TAF12 TAF1A TAF6 TLL2 TLR3 TOP3A TSC2 UBA52 VEGFB WNT8B ZWILCH
Column: pone.0123047.s007.xlsx-Table_S6_C2_CPREACTOME_trt_5_--Unnamed_95

Genes (95): ATP6V1B2 CALM2 CCL3L3 CD8B CDC42 CEP70 CERK CKS1B CSNK2A2 CXCL12 CXCR5 DEFB114 DOCK8 EIF2B4 GALR2 GFRA4 GGCX GLS GNAI3 GNB5 GNGT2 GPC5 GPRC6A GRIA1 GRPR H4C12 HIBADH IFNA5 IRS1 KCNN3 KIF3B KPNA1 LPIN2 LPIN3 MBTPS1 NDUFB3 NRBP1 NUP35 NUP50 ORC2 PAK1 PCBP1 PDE1B PDE4C PLAT POLE POLR1A PPP2R5D PRKACA PRKAG1 PRKCA PRKCD PRPF4 PSMA6 PSMA7 PSMB10 PSMB9 PSMC5 PSMD1 PSMD2 PSMD5 RAD21 REL REV3L RHOBTB1 RNF41 RNGTT RPA1 RPL23 RPL34 RPL6 RPS6KA3 SAR1B SEC24C SKP1 SLC22A4 SLC6A6 SLC9A2 SMARCD3 SNRPB2 SOS1 SPCS1 SRC STAT1 TAF13 TAF1B TAF9 TLR4 TPSAB1 UCP1 VEGFC WNT9A WWOX YWHAB ZWINT
Column: pone.0123047.s007.xlsx-Table_S6_C2_CPREACTOME_trt_5_--Unnamed_96

Genes (94): ATP6V1C1 CALM3 CCL4 CD96 CEP72 CERS2 CGA CLASP1 CSNK2B CXCL13 CXCR6 DEFB115 DOCK9 EIF2B5 GALR3 GLS2 GMPPA GNAL GNG10 GP1BA GPC1 GPC6 GRB2 GRIA2 H4C13 HCRT HIBCH IFNA6 IRS2 KCNN4 KIF3C KPNA2 LPIN3 LUM MAOA MBOAT1 MBTPS2 NDUFB4 NUP37 NUP54 ORC3 PARD3 PARP1 PCBP2 PDE4D PDPK1 PLCG1 POLE2 POLR1B PRKAA2 PRKACB PRKAG2 PRKCD PRKCE PRPF6 PSMA7 PSMA8 PSMB2 PSMC1 PSMC6 PSMD10 PSMD3 PSMD6 RAD50 RBBP4 RELA RFC2 RHOBTB2 RNMT RPA2 RPL23A RPL7 RPS27A RPS6KA5 SEC13 SEC24D SLC22A5 SLC6A7 SLC9A3 SNRPD1 SNW1 SPCS2 SQSTM1 SREBF1 STAT3 TAF1C TAF4 TBP TEK TLR6 UCP2 VWF WNT9B WWP1
Column: pone.0123047.s007.xlsx-Table_S6_C2_CPREACTOME_trt_5_--Unnamed_97

Genes (91): ACKR3 ATP6V1C2 CALR CCL5 CDC16 CEP76 CERS3 CHRM1 CLIP1 CTNNA1 CXCL16 DEFB116 DOK2 EIF2S1 GAST GLUL GMPPB GNB1 GNG11 GP1BB GPI GRB2 GRIA3 GRK5 H2AC18 HCRTR1 HPD IFNA7 ITGB3BP KCNQ1 KIF4A KPNA3 LYVE1 MAOB MBOAT2 MCEE MMP1 NDUFB5 NUP43 NUP62 ORC4 PARD6A PCF11 PDE7A PEDS1-UBE2V1 PGR PHLPP1 PLG POLR1C PPP1CC PRKAB2 PRKACG PRKAG3 PRKCE PRKCG PRPF8 PSMA8 PSMB1 PSMB3 PSMC2 PSMD1 PSMD11 PSMD4 PSMD7 RAD51 RFC3 RHOC RICTOR RPA3 RPL7 RPL7A RPS27A S100A12 SEC23A SEC31A SLC22A6 SLC6A9 SLC9A4 SNRPD2 SPCS3 SREBF2 ST3GAL3 STAT1 STAT5A TAF4B TCEA1 THBD UBTF UCP3 WDR1 YAP1
Column: pone.0123047.s007.xlsx-Table_S6_C2_CPREACTOME_trt_5_--Unnamed_98

Genes (86): ATP6V1D CAMK2A CCL7 CDC20 CERS4 CETN2 CHRM2 CNTRL CTNNB1 CXCL2 CYSLTR1 DEFB118 EGF EIF2S2 ELOC GHRL GNAI1 GNB2 GNG12 GNPNAT1 GP5 GRIA4 GRP GUSB H2AC19 HCRTR2 HJV HSD17B10 IFNA8 ITPR2 KCNQ2 KIF4B KPNA4 MAT1A MBOAT7 ME1 MMP2 NAGLU NDUFB6 NUP50 NUP85 ORC5 PARD6B PDE7B PHF5A PIK3CA POLR1D PPARA PPP2CA PRKACA PRKAR1A PRKCG PSMB1 PSMB10 PSMB4 PSMC3 PSMD10 PSMD12 PSMD5 PSMD8 PTBP1 PTEN RAD51C RAF1 RBBP7 RFC4 RHOD RPL35 RPL7A RPS27A RPS6KB2 S100B SEC24B SH3GL2 SLC22A7 SLC9A5 ST3GAL6 STAT3 STAT5B STX1A SULT2A1 TAF5 TRAF3 TREM1 UQCR11 YWHAB
Column: pone.0123047.s007.xlsx-Table_S6_C2_CPREACTOME_trt_5_--Unnamed_99

Genes (86): ATP6V1E1 CAMK2B CCR1 CDC23 CERS5 CHEK1 CHRM3 CSNK1D CXCL3 CYSLTR2 DCC DEFB119 EHD1 EIF2S3 GHSR GNAI2 GNB3 GNG13 GP9 GPAA1 GRIK1 GRPR GXYLT1 H2AC20 HRAS HRH1 IDO1 IFNAR1 ITPR3 KCNQ3 KIF5A KPNA5 MAT2A MED1 MGLL MYO5A NCAN NDUFB7 NUP54 NUP88 ORC6 PARD6G PDE8A PIK3CB PIK3R1 POLR2A POLR2E PPARD PPP2CB PRKACB PRKAR1B PSMB10 PSMB2 PSMB5 PSMC4 PSMD11 PSMD13 PSMD6 PSMD9 PTEN RAE1 RAF1 RBBP8 REC8 RFC5 RHEB RHOF RPL24 RPL35A RPL37 SAA1 SEC24C SEH1L SHC1 SLC22A8 SLC9A6 SNRPD3 SPTBN2 STAT5A STAT6 STXBP1 TAF6 TBL1X TRAF6 UQCRB YES1
Column: pone.0123047.s007.xlsx-Table_S6_C2_CPREACTOME_trt_5_--Unnamed_100

Genes (86): ACKR1 ATP6V1E2 CAMK2D CCR10 CDC26 CERS6 CHEK2 CHRM5 CSNK1E CXCL5 DCX DEFB121 EHD2 EIF3A ELOB GNAI3 GNB4 GNG2 GPER1 GRB2 GRIK2 GXYLT2 H2BC21 HBEGF HSP90AA1 HTR2A IDO2 IFNAR2 ITSN1 KCNQ4 KIF5B KPNB1 LMAN1 MAT2B MED10 MTM1 NDST1 NDUFB8 NFYA NUP62 NUP93 PAFAH1B1 PARVA PDE8B PIK3R1 PLCG1 POLR2B POLR2F PPARG PPP2R1A PRKACG PRKAR2A PSMB2 PSMB3 PSMB6 PSMC5 PSMD12 PSMD14 PSMD7 PSME1 RAF1 RANBP2 REC8 RFC2 RHOG RICTOR RPA1 RPL26 RPL36 RPL37A RPL8 RPS6 RPS6KB2 SEC24D SIGIRR SLC24A1 SLC9A7 SNRPE SOS1 SSRP1 STAT5B SYT5 TAF9 TBL1XR1 THEM4 UBA52
Column: pone.0123047.s007.xlsx-Table_S6_C2_CPREACTOME_trt_5_--Unnamed_101

Genes (89): ATP6V1F C5AR2 CANX CCR2 CETP CKAP5 CNR1 CUL1 CXCL6 DEFB123 DLG1 DRD1 EIF3B ELOA EP300 GNAL GNB5 GNG3 GRIK3 GYG1 H3C15 HABP4 HCRT HSP90AB1 HTR2B IFNB1 INHA KALRN KCNQ5 KIF9 LRR1 MED11 MGST1 MTMR1 NDST2 NDUFB9 NFYB NUP58 NUP85 PARVB PCNA PIK3R2 POLR2C POLR2H POMC PPM1A PPP2CA PPP2R1B PRKAG2 PRKAR1A PRKAR2B PSMB3 PSMB4 PSMB7 PSMC6 PSMD13 PSMD2 PSMD8 PSME2 RBM5 RFC3 RHOH RICTOR RPA1 RPA2 RPL26L1 RPL36A RPL37 RPL38 RPL8 RPL9 RPS27A RPS6KB1 SEC31A SKP1 SLC24A2 SLC9A8 SNRPF SRC SUPT16H SYK TAB1 TBP TEAD1 TFDP1 TRIB3 UBE2N UQCRC1 VAMP2
Column: pone.0123047.s007.xlsx-Table_S6_C2_CPREACTOME_trt_5_--Unnamed_102

Genes (86): ATP6V1G1 CAPZA1 CCR3 CDC27 CGA CKS1B CNR2 CXCL9 DBF4 DEFB124 DLG3 DRD2 EIF3C ESAM GNB1 GNG10 GNG4 GRIK4 GRP GYG2 H3C14 HCRTR1 HELZ2 HGF HTR2C IFNG INHBA ITGA1 KCNS1 KIDINS220 KIFAP3 LRRC41 MED12 MGST2 MTMR14 NDST3 NDUFC1 NELFCD NUP42 NUP88 PAPPA PIK3CA PLCG1 PLK1 POLR2D POLR2K PPP2CB PPP2R5A PRKAR1A PRKAR1B PRKCA PSMB4 PSMB5 PSMB8 PSMD1 PSMD14 PSMD3 PSMD9 PSME4 PTGDR RBM8A RFC4 RHOJ RPA2 RPA3 RPL24 RPL37A RPL39 RPL9 RPLP0 RPS6KB2 RPTOR SH3D19 SLC24A3 SLC9A9 SNRPG STUB1 SUPT4H1 TAB1 TAB2 TCEA1 TEAD2 THEM4 TLE1 TSC2 UQCRC2
Column: pone.0123047.s007.xlsx-Table_S6_C2_CPREACTOME_trt_5_--Unnamed_103

Genes (85): ATP6V1G2 CAPZA2 CCR4 CDC34 CH25H CLASP1 CRH CXCR1 DCTN1 DEFB125 DNM1 DRD3 EIF3D ELOC F10 GNB2 GNG11 GNG5 GRIK5 GRPR GYS1 H3C13 HCRTR2 HRG IFNGR1 INHBB ITGA2 ITPR2 KCNS2 KIFC1 KRAS LRSAM1 MED13L MGST3 MTMR2 NDST4 NDUFC2 NUP93 PACS1 PAPPA2 PIK3CB PMF1 POLR2E POLR2L PPP2CA PPP2R1A PPP2R5B PRKAR1B PRKAR2A PRKCD PSMB5 PSMB6 PSMB9 PSMD10 PSMD2 PSMD4 PSME1 PSMF1 PTGER2 RARA RBMX RFC5 RHOQ RPA3 RPL26 RPL38 RPL3L RPLP0 RPLP1 RPS27A RPS6KB2 SH3GL2 SHC1 SLC24A4 SRRM1 SUPT5H TAB2 TAB3 TEAD3 THEM4 TLE2 TPR TRIB3 UQCRFS1 YWHAB
Column: pone.0123047.s007.xlsx-Table_S6_C2_CPREACTOME_trt_5_--Unnamed_104

Genes (84): ATP6V1G3 CARD11 CCR5 CDC42 CHAT CLIP1 CRHR2 CXCR2 DCTN2 DEFB126 DNM2 DRD5 EIF3E F11 GNB3 GNG12 GNG7 GRIN1 GYS2 H4C14 HCRT HRAS HSPA5 IFNGR2 INHBC ITGA2B ITPR3 KCNS3 KLC1 LINGO1 MAPK3 MED14 MKRN1 MTMR3 MTR NDUFS1 NUP58 OGN PAK2 PARN PIK3R1 POLA1 POLR2F POLR3A PPP2CB PPP2R5C PRKACA PRKAR2A PRKAR2B PRKCE PSMB6 PSMB7 PSMC1 PSMD11 PSMD3 PSMD5 PSME2 PTGER4 RARG RB1 RHOT1 RNPS1 RPA1 RPL26L1 RPL39 RPL4 RPLP1 RPLP2 SH3GL2 SHC2 SLC24A5 SMC1A SNAP23 SOS1 SRSF1 TAB3 TAF1 TBK1 TEAD4 TLE3 TRIB3 TSC2 TSG101 UQCRH
Column: pone.0123047.s007.xlsx-Table_S6_C2_CPREACTOME_trt_5_--Unnamed_105

Genes (85): ATP6V1H CARD9 CCR6 CDH1 CHKA CNTRL CXCL1 CXCR3 DCTN3 DEFB127 DOCK1 EDN1 EIF3F ELOB F11R GNB4 GNG13 GNG8 GRIN2A H4C15 HAS1 HCRTR1 HRH1 IKBKB INHBE ITGA2B ITGA5 KALRN KCNV1 KLC2 MAN1A1 MED15 MRC1 MT2A MTMR4 NAT1 NDUFS2 NUP42 OMD PCSK1 PIK3R2 POLA2 POLR2A POLR2G POLR3B PPP2R1A PPP2R5D PRKACB PRKAR2B PRKCA PRKCG PSMB7 PSMB8 PSMC2 PSMD12 PSMD4 PSMD6 PSMF1 PTGIR RBL1 RFC2 RHOT2 RPA2 RPL27 RPL3L RPL41 RPLP2 RPS10 SEH1L SH3KBP1 SHC3 SLC8B1 SMC1B SMUG1 SNAPIN SRSF11 TAF10 TEC TGS1 THEM4 TICAM1 TLE4 TSC2 UBA52 UQCRHL
Column: pone.0123047.s007.xlsx-Table_S6_C2_CPREACTOME_trt_5_--Unnamed_106

Genes (83): ATP7A CASP1 CCR7 CDKN1A CHKB CSNK1D CXCL10 CXCR4 DEFB128 DHFR DPYSL2 EDN2 ELOA F12 GNB5 GNG2 GNGT1 GRIN2B H2BC26 HAS2 HCRTR2 HTR2A IKBKG ITGA9 ITGB3 IVD KCNV2 KISS1 KLC3 MAN1A2 MED16 MRC2 MTMR6 MX1 NAT2 NDUFS3 PABPC1 PCSK2 PEDS1-UBE2V1 PLEC POLD1 POLR2B POLR2H POLR3C PPP2R1B PPP2R5E PRELP PRKACG PRKCA PRKCD PSMB8 PSMB9 PSMC3 PSMD13 PSMD5 PSMD7 PTEN PTH RB1 RBPJ RFC3 RHOV RPA3 RPL27A RPL4 RPL5 RPN1 SF3A1 SHC1 SLC25A10 SMC3 SNF8 SOS1 SRSF2 TAF11 TCEA1 TIAM2 TICAM2 TMED2 TRIB3 UBA52 UQCRQ VPS28
Column: pone.0123047.s007.xlsx-Table_S6_C2_CPREACTOME_trt_5_--Unnamed_107

Genes (81): ATP7B CASP10 CCR8 CDKN1B CHPT1 CSNK1E CXCL11 CXCR5 DEFB129 DHFR DPYSL3 EDN3 EIF3G F13A1 GNG10 GNG3 GNGT2 GRIN2C H4C16 HAS3 HEBP1 HTR2B IL18 ITGAV ITPR2 IYD KISS1R KLC4 MAN1B1 MED17 MTMR7 MX2 NCF2 NDUFS4 NELFCD NNMT PAIP1 PDIA5 POLD2 POLR2C POLR2I POLR3D PPP2R5D PRIM1 PRKAR1A PRKCE PRKCI PSMB9 PSMC1 PSMC4 PSMD14 PSMD6 PSMD8 PTH1R RAF1 RAP1A RFC4 RORA RPA1 RPL28 RPL41 RPN2 RPS11 RSF1 SDC1 SF3A2 SLC26A1 SNX2 SOS1 SPO11 SRSF3 STK11 TAF12 TDG TIRAP TNFRSF21 TNIP2 TNRC6A TSC2 USP8 VPS37A
Column: pone.0123047.s007.xlsx-Table_S6_C2_CPREACTOME_trt_5_--Unnamed_108

Genes (84): ALYREF ATP8A1 CASP2 CCR9 CHUK CLOCK CUL1 CXCL12 CXCL8 CXCR6 DEFB130A DNA2 DPYSL4 EDNRA EIF3H F13B GNG11 GNG4 GPER1 GRIN2D HEXA HTR2C IL1A ITGB1 ITPR3 KAT2B KMO KNG1 MAN1C1 MED18 NCAM1 NCF4 NDUFS5 NEU1 OPLAH PARN PDIA6 POLD3 POLR2D POLR2J POLR3E PRIM2 PRKACA PRKAR1B PRKCG PSMC1 PSMC2 PSMC5 PSMD2 PSMD7 PSMD9 PTH2 PTK2 RAP1B RFC5 RICTOR RORB RPA2 RPL27 RPL29 RPL37 RPL5 RPL6 RPS10 RPS12 RUVBL1 SDC2 SF3A3 SLC26A2 SNX5 SOS2 SPRY1 SRSF4 STAG1 STRADA TAF13 TDP1 TLR1 TNRC6B TOLLIP TRIB3 VPS37B YES1 YWHAB
Column: pone.0123047.s007.xlsx-Table_S6_C2_CPREACTOME_trt_5_--Unnamed_109

Genes (76): ACKR3 ATP8A2 CASP4 CLPS CLTA CXCL13 DBF4 DEFB131A DPYSL5 DSN1 EDNRB EIF3I F2 GNG12 GNG5 GPR17 GRIP2 HEXB IL1B INSL3 ITGB3 ITPR2 KNG1 KYNU MAG MAN2A1 MED19 NDUFS6 NEDD4 NEU2 PAOX PATL1 PLA2G7 POLD4 POLR2E POLR2K POLR3F PRKACB PRKAR2A PSMA1 PSMC2 PSMC3 PSMC6 PSMD3 PSMD8 PSME1 PTEN PTH2R PTK2B RAPGEF3 RORC RPA1 RPA3 RPL27A RPL3 RPL37A RPS27A RUVBL2 SDC3 SF3B1 SLC26A3 SNX9 SPRY2 SRGAP1 SRSF5 STAG2 STRADB TAF4 TLR10 TNRC6C TP53BP1 TRAF6 TXNRD1 U2AF1 VPS37C YWHAB
Column: pone.0123047.s007.xlsx-Table_S6_C2_CPREACTOME_trt_5_--Unnamed_110

Genes (78): ATP8B1 CASP8 CERT1 CLTC CXCL16 CYSLTR1 DCTN1 DEFB132 DRAP1 DYNC1H1 EIF3J F2 F2R GNG13 GNG7 GPR18 HK1 HRAS IL1R1 INSL5 ITPR3 KCNQ2 LAMP2 LHB MAGED1 MANEA MED20 NDUFS7 NEU3 NPEPPS NUP107 PAPSS1 PHAX PLG POLE POLR2F POLR2L POLR3GL PRKACG PRKAR2B PSMA2 PSMC3 PSMC4 PSMD1 PSMD4 PSMD9 PSME2 PTHLH PTPN6 RAF1 RAPGEF4 RPA2 RPA4 RPL28 RPL30 RPL38 RPL6 RPL7 RPS11 RPS27A SDC4 SF3B6 SLC26A4 SMARCA5 SORT1 SRC SRGAP2 SRSF6 STAG3 TAF4B TCIRG1 TLR2 TP53 TYK2 U2AF2 UBA52 UGT1A9 VPS37D
Column: pone.0123047.s007.xlsx-Table_S6_C2_CPREACTOME_trt_5_--Unnamed_111

Paper: PMC4386824 (part 14 of 41)
